Source: Rummagene, which extracts columns of genes from supplementary tables. Genes are given as human symbols even where the study used another organism, and not in the table's order.

Genes (281): A2M, ACTB, ADAMDEC1, ADAMTS13, ADAMTSL2, ADGRG6, ADIPOQ, AFM, AHSG, AHSP, AK1, ALAD, ALB, ALCAM, ALDH1A1, ALDOA, ALDOB, ANGPTL6, ANK1, ANXA1, AOC3, APCS, APOA1, APOA2, APOA4, APOC1, APOE, APOL1, APOM, APP, ART3, ASGR2, ATRN, AXL, AZGP1, B2M, B4GALT1, B4GAT1, BASP1, BCHE, BLVRB, BPGM, BST1, C1QA, C1orf56, C9, CA1, CA2, CACNA2D1, CALR, CAT, CCL14, CCL15, CCL18, CD14, CD163, CD248, CD44, CD59, CDH1, CETP, CFHR2, CFHR4, CFHR5, CFP, CGGBP1, CHGA, CHI3L1, CHL1, CLEC3B, CLIC1, CNDP1, CNTN1, COL6A1, COL6A2, COL6A3, CRP, CRTAC1, CSF1, CST3, CTBS, DAG1, DPEP2, DPP4, DSC2, DSP, ECI1, EFEMP1, ERAP1, EXTL2, F12, F13A1, F2, F7, F8, FABP5, FAH, FBLN2, FBLN5, FCN3, FETUB, FGA, FGB, FGG, FGL1, FLG2, FLNA, FSTL1, GGH, GOLM1, GOT1, GPI, GPLD1, GSN, GSR, GSS, GSTO1, GSTP1, H2AC14, HBA2, HBB, HBD, HEG1, HGFAC, HLA-A, HLA-C, HP, HPRT1, HRG, HSP90AA1, HSP90B1, HSPA1B, HSPA5, HSPA8, ICAM1, IGF1, IGF2, IGFALS, IGFBP2, IGFBP3, IGFBP4, IGFBP5, IGLL5, IL1R2, ITIH1, ITIH2, ITIH3, JCHAIN, KIT, KLKB1, LAMA2, LAMB1, LAMC1, LBP, LCAT, LCN2, LCP1, LDHA, LDHB, LMAN2, LRG1, LRP1, LTA4H, LTBP1, LTBP2, LUM, LYVE1, LYZ, MAN2A2, MB, MDH1, MMRN1, MPO, MRC1, MSLN, MT1M, MYL1, MYL6, NAGLU, NCAM1, NCAM2, NID1, NUCB1, OAF, ORM1, ORM2, PARK7, PCSK9, PDCD1LG2, PDIA3, PEPD, PGLYRP1, PGLYRP2, PI16, PLA2G7, PLG, PLTP, PLXNB1, PON1, PON3, PRAP1, PRDX1, PRDX2, PRDX6, PRG2, PRH2, PRKCSH, PROC, PRSS1, PSMA3, PSMA5, PSMA6, PSMA7, PSMB1, PSMB4, PTGDS, PTPRF, PTX3, PVR, RAN, RNASE1, RNASE4, RNH1, ROBO4, RYR3, S100A4, S100A8, S100A9, SAA1, SAA2, SAA4, SBSN, SCGB1A1, SELENBP1, SELENOP, SEMA4B, SERPINA10, SERPINA3, SERPINA4, SERPINA5, SERPINA7, SERPIND1, SFTPB, SHBG, SLC38A10, SLC4A1, SLPI, SPARCL1, SPP1, SPP2, SPTB, SUMO4, SVEP1, TALDO1, TF, TFPI, TGFBR3, TGOLN2, TIMD4, TIMP1, TKT, TLN1, TNC, TNNT3, TPI1, TPM3, TPM4, TTR, TUBA1B, TUBB, VCAM1, VCAN, VCL, VEPH1, VIM, VSIG4, VWF, WARS1, YWHAE, YWHAG, YWHAZ
Column: 12931_2024_2669_MOESM4_ESM.xlsx-Table_S3_1-Unnamed_3

Paper: PMC10797892
